Paper: PMC3035972
Source: Rummagene, which extracts columns of genes from supplementary tables. Genes are given as human symbols even where the study used another organism, and not in the table's order.

Column: leu201069a.nxml--Mutations
Genes (5): ASXL1 CBL JAK2 MPL TET2
